Paper: PMC7411640
Source: Rummagene, which extracts columns of genes from supplementary tables. Genes are given as human symbols even where the study used another organism, and not in the table's order.

Column: EMMM-12-e11987-s002.xlsx-AZD8186_GDC0941_MK2206-Unnamed_4
Caption: ranked based on the effect (lowest treatment/control reads ratio) of their second‐best performing shRNA (**Table EV1**)  Table EV1  Click here for additional data file
Genes (451): ABCA7, ABHD16A, ABL1, ACE, ACVR2A, ADAM12, ADAMTS9, ADAMTSL2, ADH1C, AIFM2, AK1, AKAP7, AKT3, AMDHD2, AMELX, AMOTL1, ANXA6, AP1S2, APAF1, APOL6, AQP2, ARHGAP40, ARL14EP, ARMH3, ARPC4, ASB14, ATG4B, ATG5, ATM, ATP11A, ATP1B3, ATP2B2, AWAT1, B3GALT1, BCKDHB, BEX3, BICD1, BICDL1, BLK, C14orf119, CABP1, CACNG7, CARD11, CASP8, CATSPERG, CAV1, CBX6, CCDC25, CCDC28A, CCS, CD276, CD52, CDCA3, CDK18, CDK4, CERS6, CFAP184, CFAP298, CFAP418, CGGBP1, CHEK1, CHN2, CIB2, CLEC16A, CLK3, CMPK1, CMSS1, CMTM7, CNGB3, CNN3, CNOT10, CNPY2, COL6A1, COPS8, COX6B2, CPA6, CREB1, CRLF1, CSTF3, CXXC4, CYLD, CYP7A1, CZIB, DACH2, DCN, DCT, DDR1, DDX39A, DEPDC1B, DEPDC4, DHDH, DLG5, DMRT3, DNAJC21, DYNC1I1, DYSF, DZIP1L, EAPP, EDN3, EEFSEC, EGFR, EIF4A1, EIF5, ELK3, ENOX2, ENPP2, ENTPD8, EP300, EPHA3, EPHA6, EPM2AIP1, EPOR, ERCC3, ERICH5, EXT1, FABP6, FAHD1, FAM217B, FARP1, FBXO33, FCGR2B, FGF1, FGF22, FGFR1, FGFRL1, FHL2, FIBCD1, FIGLA, FIS1, FLI1, FNBP4, FNDC4, FRAT1, FSIP2, GABRA3, GATA4, GATA6, GDA, GIMAP5, GIMAP8, GLB1L, GLIPR2, GMIP, GMPPA, GNB2, GNL3, GNRHR, GOLGA7, GRAP, GRAP2, GRIK3, GRIN2D, GRIPAP1, GSTA3, GTSE1, H1-0, H1-1, H2AC4, HIF1AN, HJURP, HMGN4, HOXC5, HRH2, HSCB, HSD17B7, IFNA2, IFNA4, IGF1R, IL17RD, IL22, ILDR1, INF2, INO80, INSC, INSR, INSRR, IRAK1, IRAK3, IRF1, ITGA11, ITGAV, ITIH3, ITPR1, JPH1, KCNQ2, KDM1A, KDM4A, KDM5C, KIAA0825, KIF17, KIF20A, KIFAP3, KLHDC8A, KLK4, KRT3, LAMC2, LAMP3, LEAP2, LMTK3, LRRIQ3, LYZ, LZIC, MAFB, MAL, MAN1A2, MANEA, MAP3K2, MAP3K8, MAP9, MAPK15, MAPK8, MARCHF9, MBD1, MCL1, MED16, MET, MFSD2A, MKRN3, MMD, MMP28, MPPED2, MPZ, MRAP2, MRGPRD, MROH2B, MRPL46, MRPL51, MSRB3, MST1R, MSTN, MTFR2, MTOR, MUC17, MUCL1, MYH10, MYL10, MYLK, MYLK3, MYT1L, NAB1, NABP1, NDUFB10, NEFH, NFATC2IP, NIF3L1, NOS2, NPC1L1, NPEPL1, NRIP2, NTRK2, NUB1, NUDT4, NUP210, OGG1, OMG, OPRK1, OR4K17, OR51B2, OR5M1, OR5M10, OSGIN2, OTOF, OTUB1, OTULIN, PAGE5, PARD6B, PDK3, PDPK1, PDSS1, PDZK1, PFDN2, PFKL, PGK1, PHIP, PIGH, PIGT, PIK3C2A, PIK3CB, PKP1, PLA2G2D, PLEKHG3, PLK1, PLSCR3, PLXDC2, PMEPA1, POLB, POLR2H, POPDC3, POR, POU5F1, PPP1R15A, PRCP, PRICKLE4, PRKAG1, PRKAR2B, PRLH, PRPSAP2, PRR14, PRR15L, PRRX2, PSMB9, PSTPIP2, PTH2R, PTPRK, PURA, PXMP2, RAB11FIP1, RAB11FIP3, RAB30, RAB5A, RAB5B, RAB8B, RABEP1, RACGAP1, RANGRF, RBM10, RBM38, RBM45, RET, RGMB, RGPD5, RGS14, RHEB, RHOQ, RINT1, RIPPLY3, RLN2, RNF10, RNF141, RNF145, RNF150, RNGTT, RPP40, RPRD1A, RPS6KL1, RREB1, RRP1B, RUSF1, SCAF8, SCARA5, SDHC, SELENOP, SELL, SERPINI1, SET, SGK1, SGK2, SGTA, SH3BP5, SIGLEC9, SIRT2, SIT1, SKA1, SLA, SLC17A1, SLC22A16, SLC25A43, SLC27A2, SLC30A3, SLC38A3, SLC39A2, SLC39A9, SLC67A1, SLFN12, SLX4, SNCA, SORBS1, SPAST, SPATA16, SRPK1, ST8SIA2, STAC3, STBD1, STK3, STK33, STRADB, STX1B, TAAR9, TAS2R60, TBC1D5, TBL1X, TDRD6, TEX261, TGFA, TGM3, THSD1, THSD4, TIE1, TIGD4, TMEM106B, TMEM108, TMEM165, TMEM184C, TMEM268, TMIGD2, TMPRSS4, TNNT1, TOX2, TP63, TRAP1, TRIM26, TRIOBP, TRMT10C, TSKS, TSPAN6, TSPAN8, TSSK1B, TSSK2, TTBK2, TTC27, TTC39B, TTR, TYK2, UBD, UBE2K, UBXN2A, ULK1, UNKL, USP26, VEGFA, VWC2, WBP1L, WDR19, WFDC9, WNT1, WNT8B, XPOT, YES1, YIPF7, ZBTB2, ZDHHC17, ZFAND5, ZFP14, ZFX, ZMYND19, ZNF114, ZNF25, ZNF250, ZNF322, ZNF333, ZNF35, ZNF410, ZNF431, ZNF512B, ZNF550, ZNF608, ZNF653, ZNF669, ZNF740, ZP3, ZXDB

Column: EMMM-12-e11987-s002.xlsx-AZD8186_GDC0941_MK2206-Unnamed_8
Caption: ranked based on the effect (lowest treatment/control reads ratio) of their second‐best performing shRNA (**Table EV1**)  Table EV1  Click here for additional data file
Genes (364): ABCA7, ABCB9, ABL1, ADAMTS1, ADGRL4, ADI1, AK8, ALOX12, ANK2, ANKRD45, APOA2, APOH, ARMH3, ARR3, ATM, ATPAF1, BCL11B, BET1, BIRC5, C21orf91, C2CD2, C9orf43, CABLES2, CABP4, CACNG3, CAMK2B, CAPS2, CATSPERG, CCDC80, CD38, CD6, CD63, CDKL1, CELA2B, CEP126, CEP20, CEP250, CFAP418, CFAP47, CFAP52, CFAP68, CH25H, CKM, CLEC16A, CNGA1, COBLL1, COCH, COPS6, CPED1, CRADD, CRLF1, CRP, CSPG4, CSTF3, CTDSP1, CXXC4, CYP11B1, CYP3A5, CYYR1, DACH2, DCUN1D3, DDAH1, DDIAS, DDR2, DEFB118, DEFB126, DEPDC1, DHRS4L2, DIPK1A, DIRAS3, DMRT3, DNAI1, DNAJC21, DNAJC27, DNAJC6, DOCK4, DRG1, DTYMK, EBPL, EDA, EEF1A1, EEIG2, EFNA1, EGFR, EIF2AK4, EIF4E, ELP4, EPHA2, EPHA8, ERI3, ESCO1, EXTL2, FAM168B, FAM53B, FANCE, FCRL2, FDFT1, FGFR1, FGFRL1, FGR, FLT3, FOXJ1, FUT9, FYB2, GARIN1B, GATA6, GCSAML, GDA, GMEB2, GNS, GOLT1A, GOT2, GPANK1, GPATCH4, GPD1, GPHN, GPR139, GPRC6A, GPX2, GPX5, GRID1, GRIN2A, GRIN2D, GRIPAP1, GTF3C1, H2BC14, H2BC21, H3C11, HDGFL1, HEBP1, HHIP, HIBCH, HMGCLL1, HYCC1, IFNG, IGF1R, IGFBP5, IGSF10, IL1A, ILDR1, INF2, INSR, IRAK1, IRAK3, IZUMO1, KCNB2, KCNF1, KCTD16, KCTD3, KIF16B, KPNA2, KRT86, LARS2, LDHA, LEPROT, LILRB3, LIMK1, LONRF1, LPP, LRRC46, LUZP2, LYPLAL1, LYRM1, MAGEA2, MANEA, MAP1A, MAPK8, MAPKAPK5, MAPRE3, MDH1B, MEMO1, MGLL, MIA2, MLYCD, MMP28, MRGPRX4, MRPS10, MSH3, MSI1, MST1R, MTM1, MTOR, MTX2, MUS81, MXRA7, MYBL2, MYLIP, MYLK, MYO5A, NAA38, NDUFA10, NEK7, NF1, NFAT5, NINJ2, NIPAL1, NKAP, NKX2-1, NOBOX, NOD2, NOL9, NPAT, NSUN6, NTMT1, NTRK3, NUDT8, NUP153, OPRK1, OR1D2, OR3A3, OR51B2, OR51E1, OR7A5, OTUD5, OTUD7B, PACC1, PAGE5, PAK2, PALM2AKAP2, PAQR3, PARL, PARN, PCYOX1L, PDE2A, PDE4A, PDGFC, PDPK1, PELI2, PIGP, PIGV, PIK3AP1, PIK3R1, PIP4P2, PIP5K1B, PLA2G12B, PLEKHG6, PLG, PLK1, PLXNB1, POC5, POLR2A, POT1, PPP1R3F, PREPL, PRKACA, PRKCB, PRPSAP2, PRR15L, PRY2, PTCH2, PTK2, PTPRA, PTPRO, PUM3, PWWP2B, RAB11FIP2, RABL6, RASD2, RBM10, RBM34, RCAN1, RHAG, RHEB, RNF2, RNF212, RPS15A, RPS6KA1, RPS6KA3, SBF2, SCAF8, SCTR, SDR16C5, SEC31A, SECISBP2, SERPINA7, SESN1, SET, SETDB2, SGK2, SLC22A7, SLC2A9, SLC37A2, SLX4, SMAD9, SMCO4, SPATA16, SPMIP2, SPRYD7, SPTLC2, SQOR, SRPRB, SSH1, ST6GALNAC1, SUZ12, SYNPR, TAF4, TAS2R4, TAS2R60, TBCK, TEC, TFR2, TGDS, TGFBR1, TMEM108, TMEM184C, TMEM196, TMEM209, TMEM268, TMLHE, TNC, TNNI3K, TNS1, TRIM29, TRIM47, TRO, TSPAN16, TSPAN3, TSPYL2, TSSK1B, TTC13, UBE2T, UCHL1, UEVLD, UGGT2, UMODL1, UNC93A, UQCRC2, UST, VGLL1, VHL, VIT, WASF3, WDFY1, WDR19, WDR35, WDR46, WDR48, WDR91, WHR1, WWC2, XG, YES1, ZBTB37, ZCCHC10, ZDHHC15, ZFAND6, ZFPM2, ZIC3, ZNF107, ZNF133, ZNF154, ZNF304, ZNF35, ZNF416, ZNF474, ZNF484, ZNF551, ZNF568, ZNF57, ZNF658, ZNF669, ZNF740, ZNF780A, ZP3
